Paper: PMC8509064
Source: Rummagene, which extracts columns of genes from supplementary tables. Genes are given as human symbols even where the study used another organism, and not in the table's order.

Column: ijms-22-10648.nxml--OL-DA
Caption: viability in the presence of NADA, while CB2 and TRPV1 antagonists had no effect (**Table 2**)  Inhibitory analysis of potential effectors of NADA toxicityCB1CB2TRPV1CaspROSSPTNOS
Genes (5): ROS1, AGXT, TRPV1, CNR1, CNR2
